Paper: PMC8428044
Gene lists read by software from the paper's tables and supplementary files (Rummagene). Names were converted to human gene symbols, whatever the organism studied; row order is not kept.

Column: EC-21-0227.nxml--Gene_symbol
Caption: 1098 differentially expressed lncRNAs (609 upregulated and 489 downregulated) were found in this sequencing (**Table 2**)  Top differentially expressed mRNAs and lncRNAslncRNAAL732372.2FASSUMO3NOP53LINC00894CDK19AC092821.3POLR1DERCC6CBWD3CDKN3FAM102AZMYM1BRI3THUMPD3-AS1LRRC75A-AS1COX20CEP162DNAJC6mRNAASAP1SERF2IFITM1HNRNPUDIAPH1IKZF1BNIP3LTRRAPSPG11FLNACYFIP2NKTRSERP1EIF4E3RPS3AHNRNPUL1SPOCK2KMT2ERPS27ASNORD3A
Genes (32): ASAP1, BNIP3L, BRI3, CDK19, CDKN3, CEP162, COX20, CYFIP2, DIAPH1, DNAJC6, EEIG1, EIF4E3, ERCC6, FAS, FLNA, HNRNPU, HNRNPUL1, IFITM1, IKZF1, KMT2E, NKTR, NOP53, POLR1D, RPS27A, RPS3A, SERF2, SERP1, SPG11, SPOCK2, SUMO3, TRRAP, ZMYM1
